Paper: PMC13687088
Source: Rummagene, which extracts columns of genes from supplementary tables. Genes are given as human symbols even where the study used another organism, and not in the table's order.

Column: v1.xml-TABLE_1-ENSEMBL; v1.xml-TABLE_1-Symbol
Genes (32): IFT70B XIRP1 LAPTM5 SUSD3 SPNS3 AIF1 DHRS9 PLVAP CSF1R APBB1IP CX3CR1 IGSF6 TMEM119 SELPLG ACY3 TNF TPM2 ANKRD20A1 PROX2 LTC4S MYL9 PLD4 TREML1 P2RY12 TNFRSF13C CCL3 TAGAP PDS5B LPAR5 P2RY13 RASAL3 SLC25A36

Column: v1.xml-TABLE_2-Symbol; v1.xml-TABLE_2-ENSEMBL; v1.xml-TABLE_4-Gene; Data_Sheet_3.csv--Gene
Genes (15): C3AR1 LILRA2 GPR34 CLEC7A RGS18 IRF5 CD300C IRF8 CCR1 P2RY12 CD84 CX3CR1 MPEG1 TLR7 CYBB

Column: Data_Sheet_2.csv--ENSEMBL; Data_Sheet_2.csv--SYMBOL
Genes (43): TNF TLR7 ADAM28 SOWAHD FAM246C S100Z CLEC17A IRF8 P2RY12 CD300C HK2 C19orf33 TIFAB CYBB TREM2 MPEG1 IL18 B3GNT5 DHRS9 RASAL3 AZU1 GPR34 CCR1 LILRA2 CX3CR1 HPGDS CCDC190 C3AR1 IRF5 CD84 IL1B OLR1 SUSD3 MORC1 TNFSF8 LILRB4 CLEC7A IKZF1 SLCO4A1 RGS18 C16orf54 LILRA1 CD37

Column: Data_Sheet_4.xlsx-TableS3a-SYMBOL
Genes (675): FGL2 CD68 NID2 INHBE CRIPTO NLRC4 TEX46 ASMT SPOCD1 DPT CSTA TNNI2 RHOD OR10G4 ADAM28 H2AC20 MS4A4A RBAK-RBAKDN CD38 TNNT3 OR51E2 CCL19 KLRG2 FOXD2 MPEG1 SVOPL SIRPB2 ACY3 WDFY4 SNX20 SERPINF2 MORC1 PLA2G3 SCIMP LYZ CXorf58 TPO SRPX PLCG2 TRIM74 CCL3 NOX3 SLC10A6 CXCL9 CNTF TMEM26 LILRB4 CDKN2A HLA-DQB1 TLR5 CPED1 CXCR2 RLN2 DNAI2 CD300C DSG1 ADAMTS14 DMKN SHISA3 CR1L CIITA C1QC ACP3 FETUB IL1B DNASE2B FOXA3 TRPM1 FOSB CAPNS2 HOATZ TBC1D3D VNN2 C11orf52 FCGR1A CYP4F12 CD3E HOXB3 ABI3 POU5F1 INHBC KLRC1 UTY CCR7 SPATA1 HSFY1 MMRN1 JCHAIN SUCNR1 TLR9 GPR34 SPATA9 CTSV XIRP1 ARMC3 IRF8 XKRX CD52 GOLGA8T RGPD1 TEKT3 ACOT6 LGALS12 SMIM35 TIPE2 H2BC11 CCDC190 PSORS1C1 CD84 STARD6 CD300LB CHRND COXFA4L3 PLAAT2 PLSCR2 USP9Y SCN4A C1QB CD163 DRC11L LILRB3 OSM PATL2 C3 DDX4 CCL20 GZMH SALL4 KRTAP5-10 DDTL TLR2 CD48 LILRB2 SAXO1 FPR3 PLA2G2C TSPAN32 APOBEC3A CLDN7 HLA-DQA1 XG P2RY8 HLA-DPB1 TNFAIP8 PGC OR2C1 IL9R OR7A5 IL2RG RPS4Y1 DDX3Y S1PR4 MATN1 PI16 ZNF728 TAS2R10 SCIN SFN MGST1 HAMP ITGAM WDR72 ZNF676 RNASE3 TJP2 LIMS3 HAL CCDC141 STEAP4 KYNU ALOX5 CD2 EHF DDX43 BCL2L2-PABPN1 B3GNT8 SH2D1A BPI HP CHRNA1 KRT1 ITGB2 TREM2 ITPKB IRF4 HAVCR1 KLHL30 SDR42E1 RAET1E PPEF2 TRABD2B IFNE C5orf58 ASF1B IFNLR1 KRT23 ONECUT1 NCKAP1L SYTL4 SEC14L3 BNC1 ASB16 ADGRG3 CTLA4 CCR1 NCR3 GOLGA6L6 TLR4 DHRS9 ZFY EMILIN2 CFH GPR65 ADAMTS18 MYO1F RBM47 NCMAP CXCL11 CCL4 CD7 DAPP1 CLEC7A CLEC12B GAPT FCGBP LY6K CHI3L1 PMEL SIRPG CD300LF TIFAB IL1R2 SIGLEC9 TACR3 SMIM36 ZIC4 CIMAP1B FRMD1 FMO4 DCST1 TMPRSS5 SHOX2 SLC26A5 MVP MGAM GOLGA8K CDC20B OLR1 ZFP36 PGA5 TGFB3 LOC107985876 SASH3 MYBPH CDC14C EIF1AY GPR141 ALOX5AP TNFRSF10C F11 BCL2A1 PPP1R13L FOXL2NB PTGDS OR10A3 CD300E RAMACL IL18R1 KLK4 RGS1 RGS18 TBX5 C17orf114 SIGLEC11 P2RX1 HK2 BLNK C16orf54 C11orf21 PLEK COL8A2 ACE2 LAIR2 C13orf46 ACKR4 RNASE2 FCRL5 NEUROG3 BARX1 MMP21 UCP2 CXCL3 TMPRSS3 CCDC194 CDA HMOX1 TLR3 C1QTNF9 HK3 LOC124902436 UPK3A BCL6B COL13A1 SLC18A1 NCAPH HRG DEF6 H2AC15 FYB1 LCN6 CATSPERH IL1RN SPDYE18 IL21R S100Z SLC1A5 IL1A ITGAX GHRL LILRA2 SPESP1 MS4A14 KLHDC7B PSTPIP1 LST1 KLHL40 FCGR3A HPGDS SYNCRIP ZNF683 SREBF1 MPZL2 SLC1A7 GZMK LOC124906495 CYBB ZNF850 DYDC1 LOC102724560 BTK HLA-DMB PKD1L2 TIMD4 GSTM1 CD33 SH2D2A TM4SF19 PTPRC ACSM3 CXCR1 MEI4 CLEC5A SAMD11 MPIG6B LRCOL1 IL10 ZIC1 EVI2B NLRP14 ADGRE3 OR3A1 SMIM1 ESPNL ERBIN DPEP3 IRF5 FGF1 CENPI TYMP FCGR2B PLA1A ADAD2 CHURC1-FNTB THNSL2 CD14 TRAF3IP3 PRR15 C1orf210 TREML1 LILRB5 TMEM71 CD72 LSP1 NUP62CL FLNC TFEC NLRP4 GCSAM SFTA2 ADIRF IL18 TSKS TAS1R3 HOXC4 TBC1D10C TTLL13 CPA4 HTR2B RAD51 P2RY4 TNF ADH7 CD37 ISLR AQP3 PRND TAS2R30 KCNRG FAM177B SIGLEC16 GOLGA6A PTGER4 CAPN8 AIRE SLC5A4 HSFX1 CCL27 FGF20 NUAK2 TSSK3 SLC11A1 IL4I1 IL20RB SLC14A1 NFE2 TRIM56 CATSPER1 CD80 CH25H HEPACAM2 MSR1 ANO9 KIF1C SLC23A3 GSTT2B SGMS2 LRRC25 EFHB CYTIP ZAR1 PVRIG CDH17 CX3CR1 SUSD3 RHOH SLAMF8 PROX2 ZP1 ADGRF3 SIGLEC14 CLEC17A DNAJC22 PM20D1 FAM187A SPATC1 BIRC7 CD69 SBSPON GLIPR2 MLANA TMEM176B MYO1G NOX5 CCL4L2 NUTM2E EDA2R CCL3L1 LMAN1L PLG ITGAL ACP5 PPP1R36 TLX2 SELP MAGEA10 ANKRD22 P2RY12 APOBEC3H PARVG TPD52L1 CCR2 MAB21L3 FRRS1 PKDREJ HHIPL2 CLIC4 TTC29 TMEM233 NUF2 TYROBP TUBB1 PF4 PRF1 CCDC187 FCER1G PZP GNLY SIGLEC1 BAIAP3 GOLGA8H FCER1A ADGRE1 CYP4F3 TNFSF8 FPR1 OR52K1 RPGRIP1 TREM1 LOC128125816 CYP19A1 BNC2 TFCP2L1 ITGB7 VSX2 BTLA PADI1 MYBPC3 SP110 RHD JAML PLAC8 OTC G6PC2 RNF213 CNGA1 PINX1 FUT3 FNDC7 SAMSN1 FCGR2A PRAM1 KCNG4 RTP4 CSNK2A2IP PTCRA CTSS PRSS54 LMNTD1 TMT1B H2BC7 ERAP2 HLA-DPA1 SOWAHD LDLRAD2 TMC8 WNK4 TSLP SACK1B NPIPB8 C14orf39 FRMD7 NOTCH2NLR TMEM176A IFI30 C10orf62 C1orf116 GPR55 SPNS3 CEACAM4 AQP1 CEACAM21 PDCD1LG2 ODAD1 CEBPE CLN3 CD1C BDKRB1 CLEC4E PTPN22 LAIR1 IKZF1 METTL27 PMFBP1 CLEC3A ANP32B RGL4 SECTM1 CIROZ LGSN NPIPA8 SPATA13 RUFY4 C1orf162 SLC45A2 S100A8 ZFP57 CD74 KRTAP5-8 CACNA2D4 APOBEC3B GOLGA6B EPSTI1 NEMP2 OR2A7 SLC13A1 SLC4A11 PLA2G4E RASAL3 HLA-DOA SLC6A5 CYTL1 GZMA SIT1 CLEC12A TAS2R19 NPY RUNX3 TAS2R31 C3AR1 GOLGA6D CATSPERT FCN1 TPPP3 RAPSN SIGLEC5 AGBL2 PPBP MFAP5 LILRA6 MBNL3 MS4A1 VSTM1 FMO2 FCRL1 CA6 SERPINA1 SIGLEC7 NAT1 HPSE CXCL10 VENTX CA5A B3GNT5 MGAM2 ARHGAP40 LGALS2 FCAR MMP9 PAX2 CRB2 FATE1 SELE CCR5 H2AC8 GIMAP1-GIMAP5 PRH2 NXNL1 CCN1 HMCN1 CFTR TLR8 HLA-DRB5 ERICH6 RNF183 HLA-DMA CRYAB TLR7 MS4A6A VNN1 UPK3B LOC124902694 HLA-DRA ZBP1 CORO7-PAM16 ANGPTL2 NOX4 LILRA5 PTGDR FAM3B PSCA MCOLN2 TBX19 TMEM154 LILRA1 PTGER2

Column: Data_Sheet_4.xlsx-TableS3b-SYMBOL
Genes (35): VPREB3 TNNT1 MST1R LOC730098 CYP2C19 H4C3 SLCO4A1 TMPRSS7 CYP4Z1 ARTN NCCRP1 WDR88 SLC36A2 COX7A1 JSRP1 NT5DC4 AMY2A AZU1 SMCO2 TTC6 HES4 SERPINC1 LEFTY1 MYBPC2 FAM246C ZSCAN5B CUZD1 ANKRD30B HGFAC TBC1D26 FCN3 C19orf33 RHOXF1 MYL7 RCVRN
